Paper: PMC8340683
Gene lists read by software from the paper's tables and supplementary files (Rummagene). Names were converted to human gene symbols, whatever the organism studied; row order is not kept.

Column: fonc-11-696705.nxml--Target
Caption: the resistance to sorafenib are summarized here, more details are given in Tables 1, **2**  lncRNAs and sorafenib resistance in HCCSLC3A2ATG9ACCNG1AKT1PI3K/AKTFEN1PD - L1Aurora-AmiR - 675TMEM9cyclin E1ATG3c-Met-AKTFOXF2RASAL1ABCG2
Genes (10): ABCG2, AKT1, ATG3, ATG9A, CCNG1, FEN1, FOXF2, RASAL1, SLC3A2, TMEM9
